Source: Rummagene, which extracts columns of genes from supplementary tables. Genes are given as human symbols even where the study used another organism, and not in the table's order.

Genes (5): REL, RELB, NFKB2, RELA, IL6ST
Column: 42003_2024_6453_MOESM4_ESM.xlsx-S2b-Gene_Name

Paper: PMC11190286
